Paper: PMC9358475
Gene lists read by software from the paper's tables and supplementary files (Rummagene). Names were converted to human gene symbols, whatever the organism studied; row order is not kept.

Column: mmc4.xlsx-Лист1-GO_ERK1_AND_ERK2_CASCADE
Caption: Supplemental Table S2
Genes (305): ABCA7, ABL1, ACKR3, ADCYAP1, ADIPOQ, ADRA1A, AGER, AGT, AKAP12, ALKAL1, ALKAL2, ALOX15, ANGPT1, APELA, APIP, APOE, APP, ARHGAP8, ARRB1, ARRB2, ATF3, ATP6AP1, AVP, BMP2, BMP4, BMPER, BRAF, BTN2A2, C1QL4, C5AR1, C5AR2, CALCR, CAMK2N1, CASR, CAVIN3, CCL1, CCL11, CCL13, CCL14, CCL15, CCL16, CCL17, CCL18, CCL19, CCL2, CCL20, CCL21, CCL22, CCL23, CCL24, CCL25, CCL26, CCL3, CCL3L1, CCL3L3, CCL4, CCL5, CCL7, CCL8, CCN1, CCN2, CCR1, CCR7, CD36, CD4, CD44, CD74, CEACAM1, CFLAR, CHI3L1, CHRNA10, CHRNA7, CHRNA9, CIB1, CNKSR3, CRKL, CRYBA1, CSF1R, CSK, CTSH, CX3CL1, DAB2IP, DDT, DENND2B, DLG1, DNAJC27, DRD2, DSTYK, DUSP1, DUSP10, DUSP26, DUSP3, DUSP4, DUSP6, DUSP9, EGF, EGFR, EIF3A, EMILIN1, EPHA2, EPHA7, EPHB1, EPHB2, EPO, ERBB2, ERBB4, ERRFI1, EZR, F2R, F2RL1, FBLN1, FBXW7, FFAR4, FGA, FGB, FGF10, FGF18, FGF19, FGF2, FGF20, FGF21, FGF23, FGF4, FGF8, FGFR2, FGFR3, FGFR4, FGG, FLCN, FLT4, FN1, FPR2, FRS2, FSHR, GAREM1, GAS6, GATA4, GBP1, GCG, GCNT2, GLIPR2, GNAI2, GPBAR1, GPER1, GPNMB, GPR183, GPR55, GSTP1, HAND2, HAVCR2, HCRTR1, HLA-DRB1, HMGB1, HMGCR, HRAS, HTR2A, HTR2B, HTR2C, ICAM1, IGF1, IL1B, IL26, IQGAP3, ITGAV, ITGB1BP1, JUN, KARS1, KDR, KLF4, LGALS9, LIF, LMO3, LRP1, LYN, MAP2K1, MAP2K2, MAP2K7, MAP3K12, MAPK1, MAPK3, MARCO, MED1, MFHAS1, MIF, MISO1, MT3, MTURN, MYC, NDRG2, NDRG4, NECAB2, NEK10, NELFE, NHERF1, NLRP12, NLRP6, NOD1, NOD2, NODAL, NOTCH1, NOTCH2, NOX4, NPNT, NPTN, NPY5R, NQO2, NRP1, NTRK1, OPRM1, OR2AT4, OXTR, P2RY1, P2RY6, PDE8A, PDGFA, PDGFB, PDGFC, PDGFD, PDGFRA, PDGFRB, PHB1, PHB2, PIN1, PKHD1, PLA2G2A, PLA2G5, PRKCA, PRKCZ, PRKD2, PRMT5, PRXL2C, PSCA, PTEN, PTGER4, PTK2B, PTPN1, PTPN11, PTPN2, PTPN22, PTPN6, PTPRC, PTPRR, PYCARD, RAMP3, RANBP9, RAP1A, RAP1B, RAPGEF1, RAPGEF2, RASGRP1, RGS14, RIPK2, ROS1, RPS6KA6, RRAS, S100A7, SACK1D, SCIMP, SEMA6A, SEMA7A, SERPINF2, SHC1, SIRPA, SIRT3, SLAMF1, SLC30A10, SMAD4, SOX9, SPRED1, SPRED2, SPRED3, SPRY1, SPRY2, SPRY4, SRC, SSTR4, STYX, SULT1A3, SULT1A4, SYK, SYNJ2BP, TBC1D10C, TEK, TF, TGFB1, THPO, TIAM1, TIMP3, TIPE3, TIRAP, TLR4, TNF, TNFRSF11A, TNFSF11, TNIP1, TRAF7, TREM2, TRPV4, VRK3, WNK2, XCL1, XCL2, YWHAZ, ZFP36L1, ZFP36L2

Column: mmc4.xlsx-Лист1-GO_POSITIVE_REGULATION_OF_ERK1_AND_ERK2_CASCADE
Caption: Supplemental Table S2
Genes (203): ABCA7, ABL1, ACKR3, ADCYAP1, ADRA1A, AGER, AKAP12, ALKAL1, ALKAL2, ALOX15, ANGPT1, APELA, APOE, APP, ARHGAP8, ARRB1, ARRB2, ATP6AP1, BMP2, BMP4, BMPER, BRAF, C5AR1, C5AR2, CALCR, CASR, CAVIN3, CCL1, CCL11, CCL13, CCL14, CCL15, CCL16, CCL17, CCL18, CCL19, CCL2, CCL20, CCL21, CCL22, CCL23, CCL24, CCL25, CCL26, CCL3, CCL3L1, CCL3L3, CCL4, CCL5, CCL7, CCL8, CCN2, CCR1, CCR7, CD36, CD4, CD44, CD74, CFLAR, CHI3L1, CHRNA7, CIB1, CRKL, CSF1R, CX3CL1, DDT, DENND2B, DNAJC27, DRD2, DSTYK, EGFR, EPO, ERBB4, F2R, F2RL1, FBXW7, FFAR4, FGA, FGB, FGF10, FGF18, FGF19, FGF2, FGF20, FGF21, FGF23, FGF4, FGF8, FGFR2, FGFR3, FGFR4, FGG, FLT4, FPR2, FSHR, GAREM1, GAS6, GATA4, GCG, GCNT2, GLIPR2, GNAI2, GPBAR1, GPER1, GPNMB, GPR183, GPR55, HAND2, HAVCR2, HCRTR1, HLA-DRB1, HMGB1, HMGCR, HRAS, HTR2A, HTR2B, HTR2C, ICAM1, IL26, JUN, KARS1, KDR, LGALS9, LRP1, MAP2K1, MAP2K7, MAP3K12, MAPK3, MARCO, MFHAS1, MIF, MT3, MTURN, NDRG4, NECAB2, NELFE, NOD1, NOD2, NODAL, NOTCH1, NOTCH2, NOX4, NPNT, NPTN, NPY5R, NQO2, NRP1, NTRK1, OPRM1, OR2AT4, P2RY1, P2RY6, PDE8A, PDGFA, PDGFB, PDGFC, PDGFD, PDGFRA, PDGFRB, PHB1, PHB2, PLA2G2A, PLA2G5, PRKCA, PRKCZ, PRKD2, PRXL2C, PTEN, PTK2B, PTPN11, PTPN22, PTPRC, PYCARD, RAMP3, RAP1A, RAP1B, RAPGEF1, RAPGEF2, RASGRP1, RIPK2, S100A7, SCIMP, SEMA7A, SERPINF2, SHC1, SLAMF1, SLC30A10, SPRY2, SRC, SSTR4, TEK, TGFB1, THPO, TIPE3, TIRAP, TLR4, TNF, TNFRSF11A, TNFSF11, TREM2, TRPV4, XCL1, XCL2

Column: mmc4.xlsx-Лист1-GO_NEGATIVE_REGULATION_OF_ERK1_AND_ERK2_CASCADE
Caption: Supplemental Table S2
Genes (70): ABL1, ADIPOQ, ARRB1, ATF3, BTN2A2, C1QL4, CAMK2N1, CHRNA10, CHRNA9, CNKSR3, CRYBA1, CSK, DAB2IP, DLG1, DUSP1, DUSP10, DUSP26, DUSP3, DUSP4, DUSP6, DUSP9, EIF3A, EMILIN1, EPHB2, ERRFI1, EZR, FBLN1, FLCN, GBP1, GPER1, GSTP1, ITGB1BP1, KLF4, LIF, LMO3, LYN, MISO1, NDRG2, NHERF1, NLRP12, NLRP6, PHB1, PIN1, PSCA, PTEN, PTPN1, PTPN2, PTPRC, PTPRR, RANBP9, RAPGEF1, RGS14, RPS6KA6, SEMA6A, SIRPA, SIRT3, SMAD4, SPRED1, SPRED2, SPRED3, SPRY1, SPRY2, SPRY4, SYNJ2BP, TBC1D10C, TIMP3, TLR4, TNIP1, VRK3, WNK2

Column: mmc4.xlsx-Лист1-REACTOME_ERK_MAPK_TARGETS
Caption: Supplemental Table S2
Genes (22): DUSP3, DUSP4, DUSP6, DUSP7, ELK1, MAPK1, MAPK11, MAPK14, MAPK3, MAPK7, MEF2A, MEF2C, PPP2CA, PPP2CB, PPP2R1A, PPP2R1B, PPP2R5D, RPS6KA1, RPS6KA2, RPS6KA3, RPS6KA5, VRK3

Column: mmc4.xlsx-Лист1-REACTOME_MAPK1_ERK2_ACTIVATION
Caption: Supplemental Table S2
Genes (9): IL6, IL6R, IL6ST, JAK1, JAK2, MAP2K2, MAPK1, PTPN11, TYK2

Column: mmc4.xlsx-Лист1-REACTOME_MAPK3_ERK1_ACTIVATION
Caption: Supplemental Table S2
Genes (10): CDK1, IL6, IL6R, IL6ST, JAK1, JAK2, MAP2K1, MAPK3, PTPN11, TYK2

Column: mmc4.xlsx-Лист1-REACTOME_SIGNALLING_TO_ERKS
Caption: Supplemental Table S2
Genes (34): BRAF, CRK, CRKL, FRS2, GRB2, HRAS, KIDINS220, KRAS, MAP2K1, MAP2K2, MAPK1, MAPK11, MAPK12, MAPK13, MAPK14, MAPK3, MAPKAPK2, MAPKAPK3, NGF, NRAS, NTRK1, RALA, RALB, RALGDS, RAP1A, RAPGEF1, RIT1, RIT2, SHC1, SHC2, SHC3, SOS1, SRC, YWHAB

Column: mmc5.xlsx-Solid_SCH772984-Gene; mmc5.xlsx-Solid_VX-11e-Gene; mmc5.xlsx-Solid_Ulixertinib-Gene; mmc5.xlsx-Blood_SCH772984-Gene; mmc5.xlsx-Blood_VX-11e-Gene; and 1 more
Caption: Supplemental Table S3
Genes (321): ABCA7, ABL1, ADCYAP1, ADIPOQ, ADRA1A, AGER, AGT, AKAP12, ALOX15, ANGPT1, APIP, APOE, APP, ARRB1, ARRB2, ATF3, ATP6AP1, AVP, BMP2, BMP4, BMPER, BRAF, BTN2A2, C1QL4, C5AR1, C5AR2, CALCR, CAMK2N1, CASR, CCL1, CCL11, CCL13, CCL14, CCL16, CCL17, CCL18, CCL19, CCL2, CCL20, CCL21, CCL22, CCL23, CCL24, CCL25, CCL26, CCL3, CCL4, CCL5, CCL7, CCL8, CCR1, CCR7, CD36, CD4, CD44, CD74, CDK1, CEACAM1, CFLAR, CHI3L1, CHRNA10, CHRNA9, CIB1, CNKSR3, CRK, CRKL, CRYBA1, CSF1R, CSK, CTSH, CX3CL1, DAB2IP, DDT, DLG1, DNAJC27, DRD2, DSTYK, DUSP1, DUSP10, DUSP26, DUSP3, DUSP4, DUSP6, DUSP7, DUSP9, EGF, EGFR, EIF3A, ELK1, EMILIN1, EPHA2, EPHA7, EPHB1, EPHB2, EPO, ERBB2, ERBB4, ERRFI1, EZR, F2R, F2RL1, FBLN1, FBXW7, FFAR4, FGA, FGB, FGF10, FGF18, FGF19, FGF2, FGF20, FGF21, FGF23, FGF4, FGF8, FGFR2, FGFR3, FGFR4, FGG, FLT4, FN1, FPR2, FRS2, FSHR, GAS6, GATA4, GBP1, GCG, GCNT2, GLIPR2, GNAI2, GPBAR1, GPNMB, GPR183, GPR55, GRB2, GSTP1, HAND2, HAVCR2, HCRTR1, HLA-DRB1, HMGB1, HMGCR, HRAS, HTR2A, HTR2B, HTR2C, ICAM1, IGF1, IL1B, IL26, IL6, IL6R, IL6ST, IQGAP3, ITGAV, ITGB1BP1, JAK1, JAK2, JUN, KDR, KIDINS220, KLF4, KRAS, LGALS9, LIF, LMO3, LRP1, LYN, MAP2K1, MAP2K2, MAP2K7, MAP3K12, MAPK1, MAPK11, MAPK12, MAPK13, MAPK14, MAPK3, MAPK7, MAPKAPK2, MAPKAPK3, MARCO, MED1, MEF2A, MEF2C, MFHAS1, MIF, MISO1, MT3, MYC, NDRG2, NDRG4, NECAB2, NEK10, NELFE, NGF, NHERF1, NLRP12, NLRP6, NOD1, NOD2, NODAL, NOTCH1, NOTCH2, NOX4, NPNT, NPTN, NPY5R, NQO2, NRAS, NRP1, NTRK1, OPRM1, OR2AT4, OXTR, P2RY1, P2RY6, PDE8A, PDGFA, PDGFB, PDGFC, PDGFD, PDGFRA, PDGFRB, PHB1, PHB2, PIN1, PKHD1, PLA2G2A, PLA2G5, PPP2CB, PPP2R1A, PPP2R1B, PPP2R5D, PRKCA, PRKCZ, PRKD2, PRMT5, PSCA, PTEN, PTGER4, PTK2B, PTPN1, PTPN11, PTPN2, PTPN22, PTPN6, PTPRC, PTPRR, PYCARD, RALA, RALB, RALGDS, RAMP3, RANBP9, RAP1A, RAP1B, RAPGEF1, RAPGEF2, RASGRP1, RGS14, RIPK2, RIT1, RIT2, ROS1, RPS6KA1, RPS6KA2, RPS6KA3, RPS6KA5, RPS6KA6, RRAS, S100A7, SACK1D, SCIMP, SEMA6A, SEMA7A, SERPINF2, SHC1, SHC2, SHC3, SIRPA, SIRT3, SLAMF1, SLC30A10, SMAD4, SOS1, SOX9, SPRED1, SPRED2, SPRED3, SPRY1, SPRY2, SPRY4, SRC, STYX, SYK, TBC1D10C, TEK, TF, TGFB1, THPO, TIAM1, TIMP3, TIPE3, TIRAP, TLR4, TNF, TNFRSF11A, TNFSF11, TNIP1, TRAF7, TREM2, TRPV4, TYK2, VRK3, WNK2, XCL1, YWHAB, YWHAZ, ZFP36L1
